Gene lists read by software from the paper's tables and supplementary files (Rummagene). Names were converted to human gene symbols, whatever the organism studied; row order is not kept.

Genes (5): CXCR4 CYP1A1 CYP1A2 CYP1B1 SERPINB5
Column: 1471-2407-11-149.nxml--Gene
Caption: SK-BR-3 cells were plated in 6 well plates (**2**)  Primers for PCR reactionsCYP1A1CYP1A2CYP1B1SERPINB5CXCR415s rRNA

Genes (949): AAAS AADAT ABCA2 ABCA3 ABCA4 ABCB6 ABCC2 ABCG2 ABCG4 ABHD4 ABHD8 ABL2 ABLIM3 ABTB1 ACACB ACAT2 ACLY ACOT11 ACOT13 ACSBG1 ACSL4 ACSM3 ACTL8 ACY3 ADAMTS14 ADAP1 ADGRB2 ADGRL2 ADH1A ADIPOQ ADM ADM2 ADRA2B ADRB2 AGFG2 AGPS AGR2 AHRR AIFM2 AKR1B1 AKR1B10 AKR1C1 AKR1C3 ALDH1A3 ALDH7A1 AMPD3 ANGPTL4 ANKDD1A ANKRD37 ANO7 ANO9 ANXA1 ANXA2 ANXA8L1 AP1S2 APH1B APOBEC3B APOL1 APOL2 APOL4 AQP3 AQP5 ARAP3 ARG2 ARHGAP11A ARHGAP24 ARHGAP33 ARHGEF39 ARHGEF4 ARHGEF9 ARL13B ASF1B ASIC1 ASIC3 ASPM ATAD5 ATP2C2 ATP5F1D ATP8B3 B3GNT4 B4GALNT1 B4GALNT4 BAIAP2L2 BCAN BCAT2 BCL2L11 BCORL1 BDKRB1 BDKRB2 BEX2 BFSP2 BIN1 BLVRB BMAL1 BMAL2 BMF BMP7 BOLA3 BOP1 BRCC3 BRI3BP BRINP3 BRME1 BTBD16 BTBD8 BTN3A1 BTN3A3 BUD23 C1QL1 C1S C1orf21 C2 C20orf96 C2orf72 C4BPB C4orf46 C6orf52 CABYR CACNA2D4 CADM1 CADPS2 CALHM6 CAMK2A CAMKMT CAMTA1 CAPN15 CAPS2 CARD6 CASP4 CASP5 CATSPERZ CAV2 CBLN1 CBR3 CBX1 CCDC144A CCDC150 CCDC171 CCDC177 CCDC28B CCDC3 CCDC78 CCDC82 CCDC88C CCK CCL2 CCL26 CCL5 CCNE2 CCNF CCPG1 CD34 CD40 CD46 CD68 CDADC1 CDC45 CDCA2 CDH10 CDKN1C CDKN2AIP CELF3 CENPF CENPL CENPP CEP152 CEP57L1 CFAP418 CFAP43 CFD CGNL1 CHI3L1 CHODL CITED1 CKB CLDND2 CLEC3A CLIP4 CLSPN CLTCL1 CMIP CNNM1 CNTD1 CNTRL COL12A1 COL13A1 COL15A1 COL18A1 COL1A1 COL5A1 CORO1A CP CPLX3 CPNE4 CPS1 CRACR2A CRAT CRCT1 CREB3L4 CREB5 CREM CRH CRIM1 CRISPLD2 CRLF1 CSPG5 CSPP1 CTDSP1 CTNND2 CTSS CTU2 CX3CR1 CXCL1 CXCR2 CXCR4 CYP1A1 CYP1A2 CYP1B1 CYP4F11 CYP4F12 CYP4F2 CYP4F3 CYP4F8 CYP4V2 CYP7A1 DAND5 DBF4 DCXR DDB2 DDIAS DDIT4 DDIT4L DEPDC1 DGKB DGKZ DHCR7 DHFR DHRS11 DHTKD1 DIAPH3 DKK1 DLX2 DNAH10 DNAH17 DNAH2 DNAI1 DNAI4 DNAJB5 DNAJC22 DNMT1 DNPH1 DOCK2 DOCK3 DOK3 DPF3 DPYSL2 DRC10 DSCAM DTX4 DTYMK DUOX1 DYNC1I1 DYSF DZANK1 DZIP3 E2F7 E2F8 EBP ECM1 ECT2 EDC3 EFHC1 EFNA3 EGF EGLN3 EID3 EIF4E3 ELOVL6 EMILIN3 EPB41 EPDR1 EPHA4 EPO ERAP2 ERBB3 ERGIC1 ERO1B ESF1 ESPL1 ESR1 ETV1 EVA1B EVA1C EVL EXO1 FABP5 FAM111B FAM221B FAM241A FANCI FANCM FASN FBLN5 FBN1 FBN2 FBXO2 FBXO32 FBXO36 FBXO5 FBXW10 FBXW10B FDPS FECH FES FFAR4 FGF1 FGF13 FGFBP2 FGFBP3 FGFR1 FILIP1L FJX1 FKBP7 FLCN FMN2 FN1 FOXA3 FOXRED1 FOXRED2 FPR3 FTH1 FTHL17 FTL FTMT FZD4 FZD7 G6PD GABARAPL1 GABBR2 GALNT12 GALNT14 GALNT16 GALNT17 GALNT18 GAMT GAS2L3 GASK1B GBGT1 GCGR GCLC GCLM GCNT1 GDF11 GDF15 GFAP GGT5 GINS2 GJB1 GLA GLDC GMCL1 GNAL GNB3 GNMT GOLIM4 GON7 GP9 GPATCH11 GPATCH2L GPC5 GPC6 GPR146 GPR158 GPR37 GPR68 GPT GPX2 GPX3 GRAMD1B GRB10 GREM2 GSC GSDMC GSDMD GSDME GSPT2 GSTCD GTSE1 GULP1 H1-0 H1-5 H2AC16 H2AC19 H2AC20 H3C12 H3C7 H4C13 H4C16 H4C2 H4C3 H6PD HACD2 HAGHL HAL HAUS5 HCN3 HDAC6 HERC6 HES2 HES6 HEXD HGD HHIPL2 HIP1 HIPK2 HIVEP3 HK2 HKDC1 HLA-A HLA-DQA2 HLA-DQB1 HLA-F HLF HLTF HMG20B HMGCS1 HMOX1 HOXC8 HPGD HSD17B2 HSD17B7 HSF2BP HSH2D HSPA13 HSPA1A HSPA6 HSPB7 HSPB8 HSPD1 HTATIP2 HTRA3 HYAL1 HYAL3 ICAM1 ID1 ID3 IDI1 IDS IFI44 IFIT2 IFIT5 IFITM1 IGFBP3 IGFBP5 IKBIP IL11RA IL18 IL1R1 INPP1 INPP5J INSIG1 INSL4 INSR INTS6L IPO9 IQCC IQSEC2 IRS2 ITGA9 ITPKA ITPR3 IZUMO4 JAG1 JAM2 JHY JMY KANK2 KAZALD1 KCNIP3 KCNK3 KCNK6 KCNMA1 KDELR3 KHK KHSRP KIAA0319 KIAA0319L KIAA1210 KIAA1549L KIF12 KIF14 KIF1B KIF20A KLHL13 KNL1 KREMEN2 KRT16 KRT2 KRT222 KRT24 KRT37 KRT6B L3HYPDH LAG3 LANCL1 LARP6 LCE2D LDLR LFNG LHFPL2 LIPG LMCD1 LMNB1 LMO1 LRR1 LRRC15 LRRC20 LRRC31 LRRC45 LRRC58 LRRC73 LRRCC1 LRRK2 LRTM2 LSS LTC4S LY6K LY96 LYPD1 LYZL2 MAB21L2 MACROD2 MAFG MAGEA8 MAGEB6 MAGEC2 MAGI3 MALL MAN1C1 MAP2 MAP2K6 MAP3K6 MAZ MCM7 ME1 MERTK MEX3A MEX3B MFGE8 MFSD2A MICAL2 MID2 MIPEP MKI67 MMAB MMEL1 MMP13 MMP19 MMP23B MMS22L MNX1 MORN1 MPV17L MS4A7 MSMB MSMO1 MSRB1 MSS51 MT-ND1 MTCP1 MUC1 MUC15 MUC19 MUC2 MUC5AC MVD MVK MXD3 MXRA5 MYBL1 MYBL2 MYCBPAP NAP1L2 NCAM2 NCAPH NCF2 NDN NDRG4 NEDD4L NEFH NETO2 NEURL3 NEUROG1 NIBAN1 NLRP1 NMU NOXO1 NPB NPM3 NPNT NQO1 NQO2 NR1D2 NRBP2 NREP NRM NRN1L NRP1 NUDT12 NUP188 NUSAP1 NXPH4 OGDHL OLFML2A OPLAH OR7C2 OSER1 OSGIN1 OXGR1 OXTR PACS1 PACS2 PADI2 PAG1 PANX2 PAQR4 PAQR7 PARP4 PARPBP PATZ1 PAX8 PC PCCA PCDHB14 PCP4 PCSK7 PDE3B PDE8B PDGFB PDK1 PDK4 PDZK1IP1 PEG10 PELI3 PELO PFKFB1 PFN2 PGA3 PHF21A PHLDB1 PHTF1 PIF1 PIK3R2 PIK3R3 PIMREG PIR PITPNM1 PITPNM3 PITX2 PKMYT1 PLCD4 PLEKHG2 PLEKHM3 PLEKHS1 PLIN1 PLPP2 PLXND1 PNPLA3 PNPLA7 POGLUT2 POLR3G PPP1R1B PPP1R3F PRADC1 PRKAR1B PRKAR2B PRKDC PRODH PROM2 PRR18 PRRT2 PRUNE2 PRXL2B PSG1 PSG4 PSG6 PSG7 PSG8 PSG9 PSMD12 PSORS1C2 PTGER3 PTGES PTGS1 PTMA PTPRE PXDC1 PXMP4 PYCR1 QDPR RAB26 RAB3B RAD51D RASL10A RBM11 RBP5 RDM1 RECQL4 RETREG1 RGP1 RGS20 RHBG RHOH RHOQ RILPL2 RIPOR3 RIT1 ROM1 RPL26L1 RRM2 RSPH9 RTKN2 RUMY4 RXRA S100A12 S100A7 S100A8 SAA1 SAA2 SAMD1 SAMD10 SAMD11 SAMD13 SAMD8 SAMD9 SAPCD2 SAT1 SAXO6 SCD SCFD2 SCGB2A2 SCGN SCLT1 SCPEP1 SDCBP2 SEC14L4 SECTM1 SEMA5B SERHL2 SERP2 SERPINA3 SERPINB5 SERPINB8 SERPINF1 SET SFXN2 SGK2 SGTB SH3TC2 SHISA4 SIGLEC6 SKA1 SKI SKP2 SLC12A1 SLC16A4 SLC16A5 SLC1A4 SLC25A1 SLC25A40 SLC26A2 SLC27A2 SLC27A3 SLC27A5 SLC29A1 SLC2A10 SLC2A3 SLC2A6 SLC37A2 SLC38A6 SLC39A12 SLC39A14 SLC39A4 SLC3A2 SLC46A3 SLC48A1 SLC51A SLC5A8 SLC6A13 SLC6A15 SLC6A6 SLC7A11 SLC7A5 SLCO2A1 SLCO4C1 SLFN13 SLITRK5 SMARCC1 SMC1A SMC4 SMIM3 SMOX SMTN SMYD4 SNX10 SOAT2 SOWAHA SOWAHD SOX11 SOX9 SP100 SPACA6 SPATA31G1 SPATA33 SPC24 SPTSSB SQOR SQSTM1 SRARP SRCIN1 SREBF1 SREBF2 SRPX2 SRXN1 SSX1 SSX4B ST6GAL1 ST6GALNAC2 STAC2 STARD4 STARD5 STAT3 STAU2 STMN3 STOX1 STX2 SUSD4 SV2B SYCE2 SYNE2 SYT2 SYT8 SYTL4 TACC2 TADA3 TAF3 TARP TAS2R50 TBATA TBXA2R TCEA2 TCEAL3 TCEAL5 TCEAL6 TCF19 TCF25 TCF7 TCIM TDO2 TFF1 TFF2 TFF3 TGFB3 TGIF1 TGIF2 TH THEMIS2 THRSP TICRR TKTL2 TMEM106A TMEM107 TMEM121B TMEM140 TMEM204 TMEM237 TMEM40 TMEM80 TMEM92 TMEM97 TMSB15A TNFRSF11B TNNI2 TNS2 TONSL TOX3 TPO TRAPPC2B TRIB2 TRIM14 TRIM35 TRIR TSPAN4 TTC14 TTC39C TTLL7 TUBA3C TUBA8 TUBB TUBB1 TXNRD1 UACA UBD UBQLNL UCHL1 UHRF1 ULBP3 ULK1 UNKL UPP1 USP51 UTP20 VARS1 VIT VWA5A VWF WDR4 WDR90 WIPI2 WNT5A WRAP53 XAGE1B XCR1 XRCC2 YBX2 YPEL5 YTHDC2 ZBTB8A ZC3H13 ZFAND5 ZMYM6 ZNF121 ZNF155 ZNF222 ZNF229 ZNF233 ZNF277 ZNF318 ZNF329 ZNF419 ZNF433 ZNF461 ZNF503 ZNF614 ZNF680 ZNF99 ZSCAN2 ZSCAN31 ZWILCH
Column: 1471-2407-11-149-S1.XLSX-3_of_3_remove_dup_genes-Unnamed_6; 1471-2407-11-149-S1.XLSX-3_of_3_remove_dup_genes-Unnamed_12
Caption: Gene IDs including all genes that responded with fold change ≥ 2.0, P ≤ 0.0**1**  Additional file 1Extracting three-replicate responsive genes from Miltenyi Biotec microarray data. The Excel file "Supplementary Data-1.1.xlsx" demonstrates the first step in logical filtering of preselected candidate gene lists (PCGL) that are provided as pre-processed microarray data by Miltenyi Biotec. Each PCGL is a list of the microarray elements that returned a significant response within one replicate of a treatment (fold change ≥ 2 and P ≤ 0.01). Most transcripts (genes) are represented by more than one microarray element, and these do not always agree with each other, rendering the result for a gene ambiguous. Also, a single microarray address may not return the same result across all three replicates. Therefore, logical filters were implemented as conditional statements in Excel to compile a list, for each treatment, of only those genes that respond significantly in a consistent direction across three treatment replicates. Step one for the Zadd treatment (CCM+DHA) is presented as an example  Click here for file

Genes (948): AAAS AADAT ABCA2 ABCA3 ABCA4 ABCB6 ABCC2 ABCG2 ABCG4 ABHD4 ABHD8 ABL2 ABLIM3 ABTB1 ACACB ACAT2 ACLY ACOT11 ACOT13 ACSBG1 ACSL4 ACSM3 ACTL8 ACY3 ADAMTS14 ADAP1 ADGRB2 ADGRL2 ADH1A ADIPOQ ADM ADM2 ADRA2B ADRB2 AGFG2 AGPS AGR2 AHRR AIFM2 AKR1B1 AKR1B10 AKR1C1 AKR1C3 ALDH1A3 ALDH7A1 AMPD3 ANGPTL4 ANKDD1A ANKRD37 ANO7 ANO9 ANXA1 ANXA2 ANXA8L1 AP1S2 APH1B APOBEC3B APOL1 APOL2 APOL4 AQP3 AQP5 ARAP3 ARG2 ARHGAP11A ARHGAP24 ARHGAP33 ARHGEF39 ARHGEF4 ARHGEF9 ARL13B ASF1B ASIC1 ASIC3 ASPM ATAD5 ATP2C2 ATP5F1D ATP8B3 B3GNT4 B4GALNT1 B4GALNT4 BAIAP2L2 BCAN BCAT2 BCL2L11 BCORL1 BDKRB1 BDKRB2 BEX2 BFSP2 BIN1 BLVRB BMAL1 BMAL2 BMF BMP7 BOLA3 BOP1 BRCC3 BRI3BP BRINP3 BRME1 BTBD16 BTBD8 BTN3A1 BTN3A3 BUD23 C1QL1 C1S C1orf21 C2 C20orf96 C2orf72 C4BPB C4orf46 C6orf52 CABYR CACNA2D4 CADM1 CADPS2 CALHM6 CAMK2A CAMKMT CAMTA1 CAPN15 CAPS2 CARD6 CASP4 CASP5 CATSPERZ CAV2 CBLN1 CBR3 CBX1 CCDC144A CCDC150 CCDC171 CCDC177 CCDC28B CCDC3 CCDC78 CCDC82 CCDC88C CCK CCL2 CCL26 CCL5 CCNE2 CCNF CCPG1 CD34 CD40 CD46 CD68 CDADC1 CDC45 CDCA2 CDH10 CDKN1C CDKN2AIP CELF3 CENPF CENPL CENPP CEP152 CEP57L1 CFAP418 CFAP43 CFD CGNL1 CHI3L1 CHODL CITED1 CKB CLDND2 CLEC3A CLIP4 CLSPN CLTCL1 CMIP CNNM1 CNTD1 CNTRL COL12A1 COL13A1 COL15A1 COL18A1 COL1A1 COL5A1 CORO1A CP CPLX3 CPNE4 CPS1 CRACR2A CRAT CREB3L4 CREB5 CREM CRH CRIM1 CRISPLD2 CRLF1 CSPG5 CSPP1 CTDSP1 CTNND2 CTSS CTU2 CX3CR1 CXCL1 CXCR2 CXCR4 CYP1A1 CYP1A2 CYP1B1 CYP4F11 CYP4F12 CYP4F2 CYP4F3 CYP4F8 CYP4V2 CYP7A1 DAND5 DBF4 DCXR DDB2 DDIAS DDIT4 DDIT4L DEPDC1 DGKB DGKZ DHCR7 DHFR DHRS11 DHTKD1 DIAPH3 DKK1 DLX2 DNAH10 DNAH17 DNAH2 DNAI1 DNAI4 DNAJB5 DNAJC22 DNMT1 DNPH1 DOCK2 DOCK3 DOK3 DPF3 DPYSL2 DRC10 DSCAM DTX4 DTYMK DUOX1 DYNC1I1 DYSF DZANK1 DZIP3 E2F7 E2F8 EBP ECM1 ECT2 EDC3 EFHC1 EFNA3 EGF EGLN3 EID3 EIF4E3 ELOVL6 EMILIN3 EPB41 EPDR1 EPHA4 EPO ERAP2 ERBB3 ERGIC1 ERO1B ESF1 ESPL1 ESR1 ETV1 EVA1B EVA1C EVL EXO1 FABP5 FAM111B FAM221B FAM241A FANCI FANCM FASN FBLN5 FBN1 FBN2 FBXO2 FBXO32 FBXO36 FBXO5 FBXW10 FBXW10B FDPS FECH FES FFAR4 FGF1 FGF13 FGFBP2 FGFBP3 FGFR1 FILIP1L FJX1 FKBP7 FLCN FMN2 FN1 FOXA3 FOXRED1 FOXRED2 FPR3 FTH1 FTHL17 FTL FTMT FZD4 FZD7 G6PD GABARAPL1 GABBR2 GALNT12 GALNT14 GALNT16 GALNT17 GALNT18 GAMT GAS2L3 GASK1B GBGT1 GCGR GCLC GCLM GCNT1 GDF11 GDF15 GFAP GGT5 GINS2 GJB1 GLA GLDC GMCL1 GNAL GNB3 GNMT GOLIM4 GON7 GP9 GPATCH11 GPATCH2L GPC5 GPC6 GPR146 GPR158 GPR37 GPR68 GPT GPX2 GPX3 GRAMD1B GRB10 GREM2 GSC GSDMC GSDMD GSDME GSPT2 GSTCD GTSE1 GULP1 H1-0 H1-5 H2AC16 H2AC19 H2AC20 H3C12 H3C7 H4C13 H4C16 H4C2 H4C3 H6PD HACD2 HAGHL HAL HAUS5 HCN3 HDAC6 HERC6 HES2 HES6 HEXD HGD HHIPL2 HIP1 HIPK2 HIVEP3 HK2 HKDC1 HLA-A HLA-DQA2 HLA-DQB1 HLA-F HLF HLTF HMG20B HMGCS1 HMOX1 HOXC8 HPGD HSD17B2 HSD17B7 HSF2BP HSH2D HSPA13 HSPA1A HSPA6 HSPB7 HSPB8 HSPD1 HTATIP2 HTRA3 HYAL1 HYAL3 ICAM1 ID1 ID3 IDI1 IDS IFI44 IFIT2 IFIT5 IFITM1 IGFBP3 IGFBP5 IKBIP IL11RA IL18 IL1R1 INPP1 INPP5J INSIG1 INSL4 INSR INTS6L IPO9 IQCC IQSEC2 IRS2 ITGA9 ITPKA ITPR3 IZUMO4 JAG1 JAM2 JHY JMY KANK2 KAZALD1 KCNIP3 KCNK3 KCNK6 KCNMA1 KDELR3 KHK KHSRP KIAA0319 KIAA0319L KIAA1210 KIAA1549L KIF12 KIF14 KIF1B KIF20A KLHL13 KNL1 KREMEN2 KRT16 KRT2 KRT222 KRT24 KRT37 KRT6B L3HYPDH LAG3 LANCL1 LARP6 LCE2D LDLR LFNG LHFPL2 LIPG LMCD1 LMNB1 LMO1 LRR1 LRRC15 LRRC20 LRRC31 LRRC45 LRRC58 LRRC73 LRRCC1 LRRK2 LRTM2 LSS LTC4S LY6K LY96 LYPD1 LYZL2 MAB21L2 MACROD2 MAFG MAGEA8 MAGEB6 MAGEC2 MAGI3 MALL MAN1C1 MAP2 MAP2K6 MAP3K6 MAZ MCM7 ME1 MERTK MEX3A MEX3B MFGE8 MFSD2A MICAL2 MID2 MIPEP MKI67 MMAB MMEL1 MMP13 MMP19 MMP23B MMS22L MNX1 MORN1 MPV17L MS4A7 MSMB MSMO1 MSRB1 MSS51 MT-ND1 MTCP1 MUC1 MUC15 MUC19 MUC2 MUC5AC MVD MVK MXD3 MXRA5 MYBL1 MYBL2 MYCBPAP NAP1L2 NCAM2 NCAPH NCF2 NDN NDRG4 NEDD4L NEFH NETO2 NEURL3 NEUROG1 NIBAN1 NLRP1 NMU NOXO1 NPB NPM3 NPNT NQO1 NQO2 NR1D2 NRBP2 NREP NRM NRN1L NRP1 NUDT12 NUP188 NUSAP1 NXPH4 OGDHL OLFML2A OPLAH OR7C2 OSER1 OSGIN1 OXGR1 OXTR PACS1 PACS2 PADI2 PAG1 PANX2 PAQR4 PAQR7 PARP4 PARPBP PATZ1 PAX8 PC PCCA PCDHB14 PCP4 PCSK7 PDE3B PDE8B PDGFB PDK1 PDK4 PDZK1IP1 PEG10 PELI3 PELO PFKFB1 PFN2 PGA3 PHF21A PHLDB1 PHTF1 PIF1 PIK3R2 PIK3R3 PIMREG PIR PITPNM1 PITPNM3 PITX2 PKMYT1 PLCD4 PLEKHG2 PLEKHM3 PLEKHS1 PLIN1 PLPP2 PLXND1 PNPLA3 PNPLA7 POGLUT2 POLR3G PPP1R1B PPP1R3F PRADC1 PRKAR1B PRKAR2B PRKDC PRODH PROM2 PRR18 PRRT2 PRUNE2 PRXL2B PSG1 PSG4 PSG6 PSG7 PSG8 PSG9 PSMD12 PSORS1C2 PTGER3 PTGES PTGS1 PTMA PTPRE PXDC1 PXMP4 PYCR1 QDPR RAB26 RAB3B RAD51D RASL10A RBM11 RBP5 RDM1 RECQL4 RETREG1 RGP1 RGS20 RHBG RHOH RHOQ RILPL2 RIPOR3 RIT1 ROM1 RPL26L1 RRM2 RSPH9 RTKN2 RUMY4 RXRA S100A12 S100A7 S100A8 SAA1 SAA2 SAMD1 SAMD10 SAMD11 SAMD13 SAMD8 SAMD9 SAPCD2 SAT1 SAXO6 SCD SCFD2 SCGB2A2 SCGN SCLT1 SCPEP1 SDCBP2 SEC14L4 SECTM1 SEMA5B SERHL2 SERP2 SERPINA3 SERPINB5 SERPINB8 SERPINF1 SET SFXN2 SGK2 SGTB SH3TC2 SHISA4 SIGLEC6 SKA1 SKI SKP2 SLC12A1 SLC16A4 SLC16A5 SLC1A4 SLC25A1 SLC25A40 SLC26A2 SLC27A2 SLC27A3 SLC27A5 SLC29A1 SLC2A10 SLC2A3 SLC2A6 SLC37A2 SLC38A6 SLC39A12 SLC39A14 SLC39A4 SLC3A2 SLC46A3 SLC48A1 SLC51A SLC5A8 SLC6A13 SLC6A15 SLC6A6 SLC7A11 SLC7A5 SLCO2A1 SLCO4C1 SLFN13 SLITRK5 SMARCC1 SMC1A SMC4 SMIM3 SMOX SMTN SMYD4 SNX10 SOAT2 SOWAHA SOWAHD SOX11 SOX9 SP100 SPACA6 SPATA31G1 SPATA33 SPC24 SPTSSB SQOR SQSTM1 SRARP SRCIN1 SREBF1 SREBF2 SRPX2 SRXN1 SSX1 SSX4B ST6GAL1 ST6GALNAC2 STAC2 STARD4 STARD5 STAT3 STAU2 STMN3 STOX1 STX2 SUSD4 SV2B SYCE2 SYNE2 SYT2 SYT8 SYTL4 TACC2 TADA3 TAF3 TARP TAS2R50 TBATA TBXA2R TCEA2 TCEAL3 TCEAL5 TCEAL6 TCF19 TCF25 TCF7 TCIM TDO2 TFF1 TFF2 TFF3 TGFB3 TGIF1 TGIF2 TH THEMIS2 THRSP TICRR TKTL2 TMEM106A TMEM107 TMEM121B TMEM140 TMEM204 TMEM237 TMEM40 TMEM80 TMEM92 TMEM97 TMSB15A TNFRSF11B TNNI2 TNS2 TONSL TOX3 TPO TRAPPC2B TRIB2 TRIM14 TRIM35 TRIR TSPAN4 TTC14 TTC39C TTLL7 TUBA3C TUBA8 TUBB TUBB1 TXNRD1 UACA UBD UBQLNL UCHL1 UHRF1 ULBP3 ULK1 UNKL UPP1 USP51 UTP20 VARS1 VIT VWA5A VWF WDR4 WDR90 WIPI2 WNT5A WRAP53 XAGE1B XCR1 XRCC2 YBX2 YPEL5 YTHDC2 ZBTB8A ZC3H13 ZFAND5 ZMYM6 ZNF121 ZNF155 ZNF222 ZNF229 ZNF233 ZNF277 ZNF318 ZNF329 ZNF419 ZNF433 ZNF461 ZNF503 ZNF614 ZNF680 ZNF99 ZSCAN2 ZSCAN31 ZWILCH
Column: 1471-2407-11-149-S1.XLSX-3_of_3_remove_dup_genes-Unnamed_18

Genes (944): AAAS AADAT ABCA2 ABCA3 ABCA4 ABCB6 ABCC2 ABCG2 ABCG4 ABHD4 ABHD8 ABL2 ABLIM3 ABTB1 ACACB ACAT2 ACLY ACOT11 ACOT13 ACSBG1 ACSL4 ACSM3 ACTL8 ACY3 ADAMTS14 ADAP1 ADGRB2 ADGRL2 ADH1A ADIPOQ ADM ADM2 ADRA2B ADRB2 AGFG2 AGPS AGR2 AHRR AIFM2 AKR1B1 AKR1B10 AKR1C1 AKR1C3 ALDH1A3 ALDH7A1 AMPD3 ANGPTL4 ANKDD1A ANKRD37 ANO7 ANO9 ANXA1 ANXA2 ANXA8L1 AP1S2 APH1B APOBEC3B APOL1 APOL2 APOL4 AQP3 AQP5 ARAP3 ARG2 ARHGAP11A ARHGAP24 ARHGAP33 ARHGEF39 ARHGEF4 ARHGEF9 ARL13B ASF1B ASIC1 ASIC3 ASPM ATAD5 ATP2C2 ATP5F1D ATP8B3 B3GNT4 B4GALNT1 B4GALNT4 BAIAP2L2 BCAN BCAT2 BCL2L11 BCORL1 BDKRB1 BDKRB2 BEX2 BFSP2 BIN1 BLVRB BMAL1 BMAL2 BMF BMP7 BOLA3 BOP1 BRCC3 BRI3BP BRINP3 BRME1 BTBD16 BTBD8 BTN3A1 BTN3A3 BUD23 C1QL1 C1S C1orf21 C2 C20orf96 C2orf72 C4BPB C4orf46 C6orf52 CABYR CACNA2D4 CADM1 CADPS2 CALHM6 CAMK2A CAMKMT CAPN15 CAPS2 CARD6 CASP4 CASP5 CATSPERZ CAV2 CBLN1 CBR3 CBX1 CCDC144A CCDC150 CCDC171 CCDC177 CCDC28B CCDC3 CCDC78 CCDC82 CCDC88C CCK CCL2 CCL26 CCL5 CCNE2 CCNF CCPG1 CD34 CD40 CD46 CD68 CDADC1 CDC45 CDCA2 CDH10 CDKN1C CDKN2AIP CELF3 CENPF CENPL CENPP CEP152 CEP57L1 CFAP418 CFAP43 CFD CGNL1 CHODL CITED1 CKB CLDND2 CLEC3A CLIP4 CLSPN CLTCL1 CMIP CNNM1 CNTD1 CNTRL COL12A1 COL13A1 COL15A1 COL18A1 COL1A1 COL5A1 CORO1A CP CPLX3 CPNE4 CPS1 CRACR2A CRAT CREB3L4 CREB5 CREM CRH CRIM1 CRISPLD2 CRLF1 CSPG5 CSPP1 CTDSP1 CTNND2 CTSS CTU2 CX3CR1 CXCL1 CXCR2 CXCR4 CYP1A1 CYP1A2 CYP1B1 CYP4F11 CYP4F12 CYP4F2 CYP4F3 CYP4F8 CYP4V2 CYP7A1 DAND5 DBF4 DCXR DDB2 DDIAS DDIT4 DDIT4L DEPDC1 DGKB DGKZ DHCR7 DHFR DHRS11 DHTKD1 DIAPH3 DKK1 DLX2 DNAH10 DNAH17 DNAH2 DNAI1 DNAI4 DNAJB5 DNAJC22 DNMT1 DNPH1 DOCK2 DOCK3 DOK3 DPF3 DPYSL2 DRC10 DSCAM DTX4 DTYMK DUOX1 DYNC1I1 DYSF DZANK1 DZIP3 E2F7 E2F8 EBP ECM1 ECT2 EDC3 EFHC1 EFNA3 EGF EGLN3 EID3 EIF4E3 ELOVL6 EMILIN3 EPB41 EPDR1 EPHA4 EPO ERAP2 ERBB3 ERGIC1 ERO1B ESF1 ESPL1 ESR1 ETV1 EVA1B EVA1C EVL EXO1 FABP5 FAM111B FAM221B FAM241A FANCI FANCM FASN FBLN5 FBN1 FBN2 FBXO2 FBXO32 FBXO36 FBXO5 FBXW10 FBXW10B FDPS FECH FES FFAR4 FGF1 FGF13 FGFBP2 FGFBP3 FGFR1 FILIP1L FJX1 FKBP7 FLCN FMN2 FN1 FOXA3 FOXRED1 FOXRED2 FPR3 FTH1 FTHL17 FTL FTMT FZD4 FZD7 G6PD GABARAPL1 GABBR2 GALNT12 GALNT14 GALNT16 GALNT17 GALNT18 GAMT GAS2L3 GASK1B GBGT1 GCGR GCLC GCLM GCNT1 GDF11 GDF15 GFAP GGT5 GINS2 GJB1 GLA GLDC GMCL1 GNAL GNB3 GNMT GOLIM4 GON7 GP9 GPATCH11 GPATCH2L GPC5 GPC6 GPR146 GPR158 GPR37 GPR68 GPT GPX2 GPX3 GRAMD1B GRB10 GREM2 GSC GSDMC GSDMD GSDME GSPT2 GSTCD GTSE1 GULP1 H1-0 H1-5 H2AC16 H2AC19 H2AC20 H3C12 H3C7 H4C13 H4C16 H4C2 H4C3 H6PD HACD2 HAGHL HAL HAUS5 HCN3 HDAC6 HERC6 HES2 HES6 HEXD HGD HHIPL2 HIP1 HIPK2 HIVEP3 HK2 HKDC1 HLA-A HLA-DQA2 HLA-DQB1 HLA-F HLF HLTF HMG20B HMGCS1 HMOX1 HOXC8 HPGD HSD17B2 HSD17B7 HSF2BP HSH2D HSPA13 HSPA1A HSPA6 HSPB7 HSPB8 HSPD1 HTATIP2 HTRA3 HYAL1 HYAL3 ICAM1 ID1 ID3 IDI1 IDS IFI44 IFIT2 IFIT5 IFITM1 IGFBP3 IGFBP5 IKBIP IL11RA IL18 IL1R1 INPP1 INPP5J INSIG1 INSL4 INSR INTS6L IPO9 IQCC IQSEC2 IRS2 ITGA9 ITPKA ITPR3 IZUMO4 JAG1 JAM2 JHY JMY KANK2 KAZALD1 KCNIP3 KCNK3 KCNK6 KCNMA1 KDELR3 KHK KHSRP KIAA0319 KIAA0319L KIAA1210 KIAA1549L KIF12 KIF14 KIF1B KIF20A KLHL13 KNL1 KREMEN2 KRT16 KRT2 KRT222 KRT24 KRT37 KRT6B L3HYPDH LAG3 LANCL1 LARP6 LCE2D LDLR LFNG LHFPL2 LIPG LMCD1 LMNB1 LMO1 LRR1 LRRC15 LRRC20 LRRC31 LRRC45 LRRC58 LRRC73 LRRCC1 LRRK2 LRTM2 LSS LTC4S LY6K LY96 LYPD1 LYZL2 MAB21L2 MACROD2 MAFG MAGEA8 MAGEB6 MAGEC2 MAGI3 MALL MAN1C1 MAP2 MAP2K6 MAP3K6 MAZ MCM7 ME1 MERTK MEX3A MEX3B MFGE8 MFSD2A MICAL2 MID2 MIPEP MKI67 MMAB MMEL1 MMP13 MMP19 MMP23B MMS22L MNX1 MORN1 MPV17L MS4A7 MSMB MSMO1 MSRB1 MSS51 MT-ND1 MTCP1 MUC1 MUC15 MUC19 MUC2 MUC5AC MVD MVK MXD3 MXRA5 MYBL1 MYBL2 MYCBPAP NAP1L2 NCAM2 NCAPH NCF2 NDN NDRG4 NEDD4L NEFH NETO2 NEURL3 NEUROG1 NIBAN1 NLRP1 NMU NOXO1 NPB NPM3 NPNT NQO1 NQO2 NR1D2 NRBP2 NREP NRM NRN1L NRP1 NUDT12 NUP188 NUSAP1 NXPH4 OGDHL OLFML2A OPLAH OR7C2 OSER1 OSGIN1 OXGR1 OXTR PACS1 PACS2 PADI2 PAG1 PANX2 PAQR4 PAQR7 PARP4 PARPBP PATZ1 PAX8 PC PCCA PCDHB14 PCP4 PCSK7 PDE3B PDE8B PDGFB PDK1 PDK4 PDZK1IP1 PEG10 PELI3 PELO PFKFB1 PFN2 PGA3 PHF21A PHLDB1 PHTF1 PIF1 PIK3R2 PIK3R3 PIMREG PIR PITPNM1 PITPNM3 PITX2 PKMYT1 PLCD4 PLEKHG2 PLEKHM3 PLEKHS1 PLIN1 PLPP2 PLXND1 PNPLA3 PNPLA7 POGLUT2 POLR3G PPP1R1B PPP1R3F PRADC1 PRKAR1B PRKAR2B PRKDC PRODH PROM2 PRR18 PRRT2 PRUNE2 PRXL2B PSG1 PSG4 PSG6 PSG7 PSG8 PSG9 PSMD12 PSORS1C2 PTGER3 PTGES PTGS1 PTMA PTPRE PXDC1 PXMP4 PYCR1 QDPR RAB26 RAB3B RAD51D RASL10A RBM11 RBP5 RDM1 RECQL4 RETREG1 RGP1 RGS20 RHBG RHOH RHOQ RILPL2 RIPOR3 RIT1 ROM1 RPL26L1 RRM2 RSPH9 RTKN2 RUMY4 RXRA S100A12 S100A7 S100A8 SAA1 SAA2 SAMD1 SAMD10 SAMD11 SAMD13 SAMD8 SAMD9 SAPCD2 SAT1 SAXO6 SCD SCFD2 SCGB2A2 SCGN SCLT1 SCPEP1 SDCBP2 SEC14L4 SECTM1 SEMA5B SERHL2 SERP2 SERPINA3 SERPINB5 SERPINB8 SERPINF1 SET SFXN2 SGK2 SGTB SH3TC2 SHISA4 SIGLEC6 SKA1 SKI SKP2 SLC12A1 SLC16A4 SLC16A5 SLC1A4 SLC25A1 SLC25A40 SLC26A2 SLC27A2 SLC27A3 SLC27A5 SLC29A1 SLC2A10 SLC2A3 SLC2A6 SLC37A2 SLC38A6 SLC39A12 SLC39A14 SLC39A4 SLC3A2 SLC46A3 SLC48A1 SLC51A SLC5A8 SLC6A13 SLC6A15 SLC6A6 SLC7A11 SLC7A5 SLCO2A1 SLCO4C1 SLFN13 SLITRK5 SMARCC1 SMC1A SMC4 SMIM3 SMOX SMTN SMYD4 SNX10 SOAT2 SOWAHA SOWAHD SOX9 SP100 SPACA6 SPATA31G1 SPATA33 SPC24 SPTSSB SQOR SQSTM1 SRARP SRCIN1 SREBF1 SREBF2 SRPX2 SRXN1 SSX1 SSX4B ST6GAL1 ST6GALNAC2 STAC2 STARD4 STARD5 STAT3 STAU2 STMN3 STOX1 STX2 SUSD4 SV2B SYCE2 SYNE2 SYT2 SYT8 SYTL4 TACC2 TADA3 TAF3 TARP TAS2R50 TBATA TBXA2R TCEA2 TCEAL3 TCEAL5 TCEAL6 TCF19 TCF25 TCF7 TCIM TDO2 TFF1 TFF2 TFF3 TGFB3 TGIF1 TGIF2 TH THEMIS2 THRSP TICRR TKTL2 TMEM106A TMEM107 TMEM121B TMEM140 TMEM204 TMEM237 TMEM40 TMEM80 TMEM92 TMEM97 TMSB15A TNFRSF11B TNNI2 TNS2 TONSL TOX3 TPO TRAPPC2B TRIB2 TRIM14 TRIM35 TRIR TSPAN4 TTC14 TTC39C TTLL7 TUBA3C TUBA8 TUBB TUBB1 TXNRD1 UACA UBD UBQLNL UCHL1 UHRF1 ULBP3 ULK1 UNKL UPP1 USP51 UTP20 VARS1 VIT VWA5A VWF WDR4 WDR90 WIPI2 WNT5A WRAP53 XAGE1B XCR1 XRCC2 YBX2 YPEL5 YTHDC2 ZBTB8A ZC3H13 ZFAND5 ZMYM6 ZNF121 ZNF155 ZNF222 ZNF229 ZNF233 ZNF277 ZNF318 ZNF329 ZNF419 ZNF433 ZNF461 ZNF614 ZNF680 ZNF99 ZSCAN2 ZSCAN31 ZWILCH
Column: 1471-2407-11-149-S1.XLSX-3_of_3_remove_dup_genes-Unnamed_24

Paper: PMC3111403
